Source: Rummagene, which extracts columns of genes from supplementary tables. Genes are given as human symbols even where the study used another organism, and not in the table's order.

Genes (6): TP63 CCS HMBS LIAS MID1 STS
Column: ott-15-669.nxml--Pathological_Diagnosis
Caption: combined with anti-PD-1 immunotherapy, including three cases of ASPS and one case of ES (**Table 1**)  Patient General Information and Clinical Efficacy and Adverse Effects with the Therapy Protocols of Anlotinib Monotherapy or in Combination TherapyASPSSSESCCSUPSLMSRMSFSOSLSAS

Paper: PMC9206457
